Paper: PMC5397582
Gene lists read by software from the paper's tables and supplementary files (Rummagene). Names were converted to human gene symbols, whatever the organism studied; row order is not kept.

Column: main.nxml--Target_gene
Caption: Master Mix (Promega, Mannheim, Germany) with specific primers (Sigma-Aldrich, Munich, Germany/for primer sequences see **Table 1**)  Primers used for analysis of human gene expression by real-time PCRPOLR2AAntisenseeNOS (NOS3)NRF2 (NFE2L2)HMOX1NQO1ICAM1CCL2 (MCP-1)VCAM1SELE
Genes (6): HMOX1 NQO1 SELE VCAM1 ICAM1 POLR2A
